Paper: PMC12882461
Gene lists read by software from the paper's tables and supplementary files (Rummagene). Names were converted to human gene symbols, whatever the organism studied; row order is not kept.

Column: 40104_2025_1342_MOESM1_ESM.docx-0-Targeting_gene_name
Genes (12): CAT ACSL4 ABHD5 CPT1A FOXL2 SOD2 PLIN2 PNPLA2 GPX4 SOD1 LIPE CPT2

Column: 40104_2025_1342_MOESM1_ESM.docx-1-Antibody
Genes (12): CPT2 FOXL2 ACSL4 CYP19A1 CYP17A1 CAT SOD1 CYP11A1 STAR PLIN2 SOD2 GPX4
